Paper: PMC11854070
Gene lists read by software from the paper's tables and supplementary files (Rummagene). Names were converted to human gene symbols, whatever the organism studied; row order is not kept.

Column: cells-14-00245.nxml-Table_1-SSTR_Subtype
Genes (5): SSTR1, SSTR2, SSTR4, SSTR3, SSTR5
